Gene lists read by software from the paper's tables and supplementary files (Rummagene). Names were converted to human gene symbols, whatever the organism studied; row order is not kept.

Genes (56): EGR2 IRF4 GATA2 JDP2 ETV5 KLF13 IRF2 CREB3 REL ATF1 IRF9 HCFC1 ATF3 ETV2 GABPA FOSB ERF ELK1 STAT1 JUN BRF2 SREBF2 SMAD1 JUND IRF3 ELF1 RUNX3 POLR2A E2F4 GABPB1 CREM TCF12 TFAP4 MYBL2 TCF7 E2F6 ELK3 E2F7 ETV1 BCLAF1 CRX E2F1 RBBP5 ATF4 PBX3 IRF7 ZNF143 SP1 DNMT3A SPI1 ELF2 ZNF548 ARNT FOS THAP1 FOXO3
Column: DataSheet_3.csv--regulon
Caption: macrophages and all states of microglia, and also important for primed and repressed macrophages (**Table S3**)  RSS of regulons in each cell type  Click here for additional data file

Paper: PMC8382282
